Paper: PMC8585941
Gene lists read by software from the paper's tables and supplementary files (Rummagene). Names were converted to human gene symbols, whatever the organism studied; row order is not kept.

Column: 41392_2021_682_MOESM7_ESM.xlsx-PPP1C-WBP11-Kinase
Caption: Dataset 6
Genes (195): ABL1 ACTR2 ACVR1 ACVR1B ACVR1C AKT1 AKT2 AKT3 AMHR2 ARAF ATM AURKB BCKDK BMPR1B BMPR2 BRAF BRSK1 BRSK2 CAMKV CASK CDK10 CDK11A CDK12 CDK14 CDK15 CDK16 CDK17 CDK18 CDK2 CDK20 CDK3 CDK4 CDK5 CDK6 CDK7 CDK8 CDK9 CDKL1 CDKL2 CDKL3 CDKL4 CDKL5 CHEK1 CHEK2 CILK1 CLK1 CLK2 CLK3 CLK4 CSK CSNK1A1 CSNK1G2 DAPK1 DAPK2 DAPK3 DCLK1 DCLK2 DCLK3 DYRK1A DYRK1B DYRK2 DYRK3 DYRK4 FLT1 FLT4 GRK2 GSK3A GSK3B HIPK1 HIPK2 HIPK3 HIPK4 ILK IRAK1 IRAK2 IRAK3 IRAK4 KDR KSR1 KSR2 LATS1 LATS2 MAK MAP2K1 MAP2K2 MAP2K3 MAP2K4 MAP2K5 MAP2K6 MAP2K7 MAP3K1 MAP3K10 MAP3K11 MAP3K13 MAP3K2 MAP3K20 MAP3K21 MAP3K3 MAP3K4 MAP3K5 MAP3K6 MAP3K7 MAP3K8 MAP3K9 MAP4K1 MAP4K4 MAP4K5 MAPK10 MAPK8 MAPK9 MAPKAPK2 MAPKAPK3 MAPKAPK5 MARK2 MARK3 MARK4 MAST2 MELK MINK1 MKNK1 MKNK2 MOK MTOR MYO3A MYO3B NIM1K NLK NRK OSR1 PAK1 PAK2 PAK4 PAK5 PASK PIM1 PIM2 PIM3 PKD1 PKD2 PKN1 PKN2 PKN3 PLK1 PLK2 PLK3 PLK4 PRKDC PRKG1 PRKX PSKH1 PSKH2 PTK2 PTK2B RAF1 ROCK1 ROCK2 RPS6KA1 RPS6KA3 RPS6KA4 RPS6KA5 RPS6KA6 RPS6KB2 SGK1 SGK2 SIK2 SIK3 SLK SMG1 SNRK SPEG SRPK1 SRPK2 SRPK3 STK10 STK17B STK25 STK26 STK3 STK32A STK32C TBK1 TEK TIE1 TNIK TRRAP TSSK1B TSSK2 TSSK3 TSSK4 TSSK6 TTBK1 TTBK2 VRK1 VRK2 VRK3

Column: 41392_2021_682_MOESM7_ESM.xlsx-PPP1C-CD2BP2-Kinase
Caption: Dataset 6
Genes (225): ABL1 ACTR2 ACVR1 ACVR1B ACVR1C AKT1 AKT2 AKT3 AMHR2 ARAF ATM AURKB BCKDK BMPR1A BMPR1B BMPR2 BRAF BRSK1 BRSK2 CAMKV CASK CDK10 CDK11A CDK12 CDK14 CDK15 CDK16 CDK17 CDK18 CDK2 CDK20 CDK3 CDK4 CDK5 CDK6 CDK7 CDK8 CDK9 CDKL1 CDKL2 CDKL3 CDKL4 CDKL5 CHEK1 CHEK2 CILK1 CLK1 CLK2 CLK3 CLK4 CSK CSNK1A1 CSNK1G2 DAPK1 DAPK2 DAPK3 DCLK1 DCLK2 DCLK3 DYRK1A DYRK1B DYRK2 DYRK3 DYRK4 FGR FLT1 FLT4 FRK FYN GCK GSK3A GSK3B HIPK1 HIPK2 HIPK3 HIPK4 HUNK ILK IRAK1 IRAK2 IRAK4 KDR KSR1 KSR2 LATS1 LATS2 LYN MAK MAP2K1 MAP2K2 MAP2K3 MAP2K4 MAP2K5 MAP2K6 MAP2K7 MAP3K1 MAP3K10 MAP3K11 MAP3K13 MAP3K2 MAP3K20 MAP3K21 MAP3K3 MAP3K4 MAP3K5 MAP3K6 MAP3K7 MAP3K8 MAP3K9 MAP4K1 MAP4K4 MAP4K5 MAPK10 MAPK8 MAPK9 MAPKAPK2 MAPKAPK3 MAPKAPK5 MARK1 MARK2 MARK3 MARK4 MAST1 MAST2 MAST3 MASTL MELK MET MINK1 MKNK1 MKNK2 MOK MTOR MYO3A MYO3B NEK1 NEK10 NEK11 NEK2 NEK3 NEK4 NEK6 NEK7 NEK8 NEK9 NIM1K NRK OSR1 PAK1 PAK2 PAK3 PAK4 PAK5 PAK6 PASK PIM1 PIM2 PIM3 PKD1 PKD2 PKN1 PKN2 PKN3 PLK1 PLK2 PLK3 PLK4 PRKAA1 PRKAA2 PRKACG PRKDC PRKG1 PRKX PSKH1 PSKH2 PTK2 PTK2B PTK6 RAF1 ROCK1 ROCK2 RPS6KA1 RPS6KA3 RPS6KA4 RPS6KA5 RPS6KA6 RPS6KB2 RPS6KC1 RPS6KL1 SGK1 SGK2 SIK2 SIK3 SLK SMG1 SNRK SPEG SRC SRM SRPK1 SRPK2 SRPK3 STK10 STK17B STK25 STK26 STK3 STK32A STK32B STK32C STK38L TBK1 TNIK TRRAP TSSK1B TSSK2 TSSK3 TSSK4 TSSK6 TTBK1 TTBK2 TYRO3 VRK1 VRK2 VRK3

Column: 41392_2021_682_MOESM5_ESM.xlsx-Kinase_acitve_heatmap-Unnamed_1
Caption: Dataset 4
Genes (175): ABL1 ABL2 AKT2 AKT3 ALK ATM AURKA AXL BLK BMX BRSK1 BTK CAMK2B CAMK2D CAMK2G CASK CDC42BPA CDC42BPB CDK10 CDK11A CDK12 CDK14 CDK15 CDK16 CDK17 CDK18 CDK2 CDK20 CDK3 CDK4 CDK5 CDK6 CDK7 CDK8 CDK9 CDKL1 CDKL2 CDKL3 CDKL4 CDKL5 CHEK1 CILK1 CLK1 CLK2 CLK3 CLK4 CSF1R CSK CSNK2A1 CSNK2A2 DYRK1A DYRK1B DYRK2 DYRK3 DYRK4 EGFR EPHA1 EPHA10 EPHA2 EPHA3 EPHA4 EPHA5 EPHA6 EPHA7 EPHA8 EPHB1 EPHB2 EPHB3 EPHB4 EPHB6 ERBB2 ERBB3 ERBB4 FER FES FGFR1 FGFR2 FGFR4 FGR FLT1 FLT3 FLT4 FRK FYN GRK3 GSK3A HCK HIPK1 HIPK2 HIPK3 HIPK4 IGF1R INSR INSRR ITK JAK1 JAK2 JAK3 KDR KIT LCK LTK LYN MAK MAPKAPK3 MARK1 MARK4 MELK MET MOK MST1R MTOR MYO3B NLK NRK NTRK1 NTRK3 NUAK1 OSR1 PAK2 PAK3 PAK5 PDGFRA PDGFRB PKD2 PLK1 PLK3 PRKACA PRKACB PRKCA PRKCB PRKCD PRKCE PRKCG PRKDC PRKG1 PRKG2 PRKX PTK2 PTK2B PTK6 RET ROCK1 ROCK2 RPS6KA2 RPS6KC1 SGK1 SGK2 SIK2 SIK3 SRC SRM SRPK1 SRPK2 SRPK3 STK10 STK26 STK33 SYK TEC TEK TIE1 TRIO TSSK1B TSSK6 TTBK1 TTBK2 TTN TXK TYK2 TYRO3 VRK1 VRK2 VRK3 ZAP70
